Paper: PMC5457252
Source: Rummagene, which extracts columns of genes from supplementary tables. Genes are given as human symbols even where the study used another organism, and not in the table's order.

Column: materials-09-00920.nxml--Groups
Caption: **Table 2**  Cross-link degree and denaturation temperature (Td/°C) of demineralized dentin powder with and without EDC treatment (means ± standard deviation)G1G2G3G4G5G6G7
Genes (6): C6orf47, BAG6, GPANK1, PRB3, CLIC1, MSH5
